Source: Rummagene, which extracts columns of genes from supplementary tables. Genes are given as human symbols even where the study used another organism, and not in the table's order.

Genes (8): EPHA7, KCNQ5, RPS6KA2, LAMA4, FARS2, PHACTR1, MAN1A1, PRKN
Column: 1753-6561-1-S1-S20.nxml--Gene
Caption: further examined the HLA region with haplotype analyses. FBAT results are presented in Table **2**  FBAT results for SNPs outside the HLA regionFARS2PHACTR1KCNQ5EPHA7LAMA4MAN1A1PARK2RPS6KA2

Paper: PMC2367493
